Paper: PMC9361272
Gene lists read by software from the paper's tables and supplementary files (Rummagene). Names were converted to human gene symbols, whatever the organism studied; row order is not kept.

Column: 41467_2022_32320_MOESM3_ESM.xlsx-Fig1-Unnamed_63; 41467_2022_32320_MOESM3_ESM.xlsx-Fig1-Unnamed_67; 41467_2022_32320_MOESM3_ESM.xlsx-Fig1-Unnamed_71; 41467_2022_32320_MOESM3_ESM.xlsx-Fig1-Unnamed_75
Genes (18): IL22, IL18, IL17A, CCL2, LIF, IL2, IL6, IL5, CSF1, IL13, CCL5, IL27, IL4, CCL7, TNF, CXCL5, CXCL10, IL10

Column: 41467_2022_32320_MOESM3_ESM.xlsx-Fig3-Unnamed_10
Genes (7): LIF, IL6, TNF, CCL2, IL10, IL5, CXCL10

Column: 41467_2022_32320_MOESM3_ESM.xlsx-Fig5-Unnamed_25; 41467_2022_32320_MOESM3_ESM.xlsx-Fig7-Unnamed_45
Genes (20): IL31, CXCL10, IL9, IL10, LIF, CCL2, IL17A, IL4, IL3, IL2, TNF, IL6, CCL5, IL18, CXCL5, IL27, IL22, IL13, IL5, CCL7

Column: 41467_2022_32320_MOESM3_ESM.xlsx-Fig_S4-Unnamed_1; 41467_2022_32320_MOESM3_ESM.xlsx-Fig_S4-Unnamed_13; 41467_2022_32320_MOESM3_ESM.xlsx-Fig_S4-Unnamed_25
Genes (21): IL27, IL3, IL22, IL6, CXCL5, CCL7, IL5, CCL5, IL9, TNF, CXCL10, CSF1, IL13, IL18, LIF, CCL2, IL10, IL4, IL17A, IL31, IL2
